Paper: PMC7789242
Source: Rummagene, which extracts columns of genes from supplementary tables. Genes are given as human symbols even where the study used another organism, and not in the table's order.

Column: 12920_2020_Article_856.nxml--Gene
Caption: These 27**4**  Gene markers significantly related to the prognosisSLC5A5SLC7A6NFE2L2DFNA5VEGFCMUM1TRIB2MCOLN1FBP1ACADMWDR37NR3C1
Genes (11): FBP1 WDR37 NFE2L2 ACADM SLC5A5 SLC7A6 NR3C1 MCOLN1 GSDME VEGFC TRIB2
